Paper: PMC10806268 (part 133 of 167)
Source: Rummagene, which extracts columns of genes from supplementary tables. Genes are given as human symbols even where the study used another organism, and not in the table's order.

Column: mmc5.xlsx-h_all_v2022_1_Hs_symbols-Unnamed_666
Genes (265): ABCB11, ABI3, ACTL6A, ACTN1, ADRA2B, AKR1C1, AKR1E2, ALS2, ANKRD27, ANO2, APBB2, APOB, AREG, ARHGAP29, ARR3, ATP2A1, ATP5F1B, ATP5ME, ATP5MJ, BAK1, BLTP1, BMP7, BMPR1B, BMX, BORCS8, BRCA1, C4A, CACNA1H, CAPRIN1, CAV2, CAV3, CCL1, CCL2, CD5L, CDC23, CDC42, CDC50A, CDS2, CELSR1, CEP19, CHFR, CNOT4, COPS2, CORO1B, CRELD1, CSGALNACT1, CTDSP1, CUL5, CX3CL1, CXCL11, DMRTB1, DPF1, DPM3, DUSP22, ELP2, ERO1A, EVL, EXOSC3, FAM20B, FIGN, FIGNL1, FKBP6, GHRL, GNA14, GNAT3, GNL2, GPR143, GTF2H5, GTPBP3, H3C8, HCFC2, HCRTR2, HES1, HLA-DRB3, HMGA1, HMX3, HNF4A, HRAS, HRH1, HS3ST3A1, HSF2, HSPA9, ICA1, IFT122, IFT52, IGFBP6, IGFN1, IL10, IL11, IL11RA, IL6, IL6ST, IL7R, ING1, INSIG1, IRF8, ISG20L2, ITGA4, ITGA6, ITGAM, JAG2, JAK2, JPH4, KCNB1, KCNC3, KCND1, KCNK15, KCNN4, KIF18A, KLF13, KLHL42, KRT16, LAG3, LCP1, LEF1, LGALS9, LIN28A, LOC100533997, LONP2, MAF, MAK, MAP2K2, MAP2K4, MAP3K5, MEIS3, MET, METTL16, MRPL51, MRPS2, MT-ND5, MTAP, MUSTN1, MYH3, MYO1G, NAV3, NCR1, NDST1, NECTIN2, NEFL, NFIB, NGFR, NHLH1, NHLRC1, NOD2, NOP53, NUMA1, OPRM1, OR1D2, OR51Q1, P4HB, PALM3, PANK2, PAX7, PDE2A, PDGFB, PDGFRB, PF4, PFKM, PGF, PGLYRP4, PIP4P2, PKD2, PKP2, PLA2G5, POLR2B, PON1, PPARD, PPM1D, PPP1CB, PPP2R1A, PROZ, PSEN1, PSKH2, PSMB8, PSMD12, PTPRN, RAB3A, RASSF10, RDX, RELN, RGL3, RGMA, RHOA, RHOB, RHOG, RIMKLA, RNF220, RPL13, RPL37, RPRD1B, RPS14, RPS19, RPS3, RPS6KB2, RSPH4A, RXRA, S100A1, S1PR5, SCYL1, SEC24B, SELENOK, SEMA3E, SERPINA1, SERPINB10, SERPINE1, SERPINI2, SGPL1, SKIL, SLC13A1, SLC16A2, SLC25A19, SLC27A1, SLC39A13, SLC40A1, SLC4A11, SLPI, SMO, SMURF1, SNCA, SOCS5, SOX8, SRC, SREBF1, SRF, STIL, STYXL1, SURF4, SYNJ2, TBC1D10A, TBXT, TCN2, TFAP2B, TIPE3, TLR3, TMEM165, TNFSF9, TNKS2, TPD52L1, TPR, TRAM2, TREM2, TRIM48, TRIM72, UBE2K, UBE2N, UCN, UNC119, UNC93B1, VAMP1, VDR, VTN, WDR18, WDR83, WIPF1, WIPF3, WNT5A, WT1, XRN1, YTHDF1, YWHAE, ZCCHC3, ZGRF1, ZNF41, ZNF678, ZYX

Column: mmc5.xlsx-h_all_v2022_1_Hs_symbols-Unnamed_667
Genes (263): ABITRAM, ACAT1, ACTA1, ACTL6A, ACTN3, ADGRE2, AGMO, AIM2, ALKAL1, ANXA1, APOA1, AQP8, ARHGEF33, ARID1B, ARRB2, ATP10A, ATP1A1, ATP1B1, ATP4A, ATP5PF, ATP6V1C1, BBS2, BBS7, BDKRB1, BID, BIRC2, C4B, CACNA1G, CACNA2D1, CAPN6, CAV3, CCL2, CCNF, CCP110, CD1D, CD59, CD8A, CDH1, CDK5RAP2, CENPW, CFAP300, CHMP4C, CHPF2, CIDEC, CLIP2, CLPSL2, COQ4, CORO1B, CRACR2A, CRADD, CTAGE6, CXCL12, CXCL5, CXCL8, CXCR2, DACT1, DMRTA2, EEF2K, EIF4E3, ENTPD3, EXOSC1, FRMD5, FTO, GOLPH3, GPER1, GTF2H2C_2, H2AB1, HAS1, HAUS2, HCN1, HCN2, HGF, HINT1, HLA-DRA, HLA-DRB1, HNF4G, HOXD3, HRC, HRG, HS3ST2, HSF4, HSPB1, ICAM1, IFIH1, IFNK, IGSF8, IL12A, IL12B, IL7, INA, ING2, INSR, ISL1, ITGAV, ITGB1, IZUMO1R, JAK3, JAM2, JUNB, KCNC1, KCNC4, KCND2, KCNK15, KCTD17, KDM5D, KDR, KIF18A, KITLG, KMT2D, KRIT1, KRT17, KRT19, LAS1L, LDLR, LHX1, MAFG, MAGEA6, MAPKAPK5, MARK1, MCTP2, METTL13, MGMT, MRPL57, MT-ND6, MTMR1, MTMR8, MYH4, MYO19, NCKIPSD, NDRG2, NDUFB11, NFIC, NHLH2, NOTCH1, NR2F2, NRP2, NTNG2, NUDT1, ODF2, OR1F1, OR51I1, OR52B6, P2RY13, PAK1, PAX2, PAX9, PCNA, PCSK2, PDGFA, PDSS2, PEX5L, PF4V1, PFKP, PHF20, PI3, PIK3CA, PIK3IP1, PJVK, PKHD1, PLCB2, PLRG1, POLA1, POLR2C, POM121C, PON1, PPARG, PPP3CA, PRDM9, PRDX2, PRKCE, PRKCI, PRKD1, PRL, PSEN1, PSMC1, PSMD13, PTEN, PTPN1, PTPN11, PURG, PYM1, RAB11FIP3, RAB5A, RAB7B, RABEP1, RAC2, RAD51AP2, RALGAPB, RAPGEF2, RASSF7, REST, RGMA, RGS8, RNF26, RPL15, RPS14, RPS2, RPS5, RPS7, RTRAF, RUNX1, RXRB, S100A7, S100A9, SDC1, SEC24C, SELENOK, SEMG1, SEPTIN14, SERPINF1, SESN2, SH3GL3, SIPA1, SLC11A1, SLC15A1, SLC22A2, SLC25A11, SLC2A3, SLC67A1, SLC6A9, SLITRK6, SMARCA2, SMG8, SNAI1, SOD1, SPAM1, SPDYE14, SPOP, SRD5A1, SREBF2, SST, STAT3, SUFU, SYCE3, TAF1, TBC1D10C, THBD, TJP2, TLR4, TNFRSF14, TRAF1, TRIM21, TTLL8, UAP1, UBE2V1, ULK1, USP26, USP35, VAMP2, VAMP8, VAV2, VIL1, WNT1, WNT10B, WNT16, WNT4, XPO1, XYLB, YWHAH, ZC3H10, ZFP69, ZNF331, ZPR1

Column: mmc5.xlsx-h_all_v2022_1_Hs_symbols-Unnamed_668
Genes (263): ABHD17A, ADCY1, AGER, AGMO, AHNAK, ANGPTL4, ANGPTL8, APOA2, APOD, AQP1, ARG1, ASH1L, ATG5, ATP5F1A, ATP5PF, ATP6V0C, ATP6V1A, BCAS3, BCL2L1, BDKRB1, BFSP2, BIRC2, BIRC5, BMERB1, BMPR1A, BOLL, CALM2, CASP1, CAV1, CCL3, CD69, CDC42, CDK10, CHMP3, CHRNA6, CILP, CLEC7A, CPNE1, CRIPT, CSMD1, CTSE, CXCL9, CYBRD1, CYP4V2, DCP1A, DDIT4, DDX51, DGKK, DHX58, DMRTA1, DPM1, DSCAML1, EIF5A2, EOMES, ETNK2, FAM20C, FASTKD3, FBF1, FOXH1, FZR1, GFPT2, GJC3, GLYATL3, GPR84, GTF2H2C_2, H2AX, H2BC6, H6PD, HAS2, HCN2, HKDC1, HLA-DOA, HNF4G, HOXD4, HRG, HSDL1, HSF1, HSPA1A, IFNAR1, IFT140, IL12B, IL18, IL7R, INPP5K, INS, ITGA1, ITGB1, ITGB4, JUNB, KCNC1, KCNC2, KCND1, KCND3, KCTD10, KIT, KLHL8, KRT17, KRT31, LAMA2, LARP6, LBR, LEP, LIF, LY6G5B, MAEL, MAG, MAGEA8, MAGT1, MAP2K4, MAP3K13, MAPKAPK2, MARK3, MAX, MGST2, MIER1, MLST8, MOB1A, MRPL30, MTM1, MTMR2, MYH6, MYO6, NEURL1, NF1, NFIL3, NHS, NKX2-2, NLRP9, NME7, NPHS2, NPM1, NPVF, NRBP2, NRG1, NRP1, NUDT16L1, NYNRIN, OAZ3, OCRL, ONECUT1, OPA1, OR2C1, OR51I2, OSBP, OTOG, OVOL2, PAK2, PAX6, PBX1, PDE4B, PDGFB, PDGFRB, PDX1, PECR, PGLYRP4, PHB1, PHF11, PIGR, PIK3R1, PKM, PLEK, POLB, POLR2D, PON3, PPBP, PPIL3, PPP1R9B, PPP3R1, PRKAA1, PRKCD, PRLR, PSMC2, PSMG2, PTEN, PTGER3, PXN, QRICH2, RAB11A, RAC1, RAG1, RASSF2, REEP6, RIPK2, RMDN3, RNF185, RPL17, RPS14, RPS3, RPS8, RRP15, RUNX1T1, RUNX2, RXRG, S100A12, S100A7, SACK1A, SALL1, SDCBP, SEMG2, SERPINA4, SERTAD1, SF1, SH3PXD2A, SINHCAF, SIX1, SLC15A2, SLC22A5, SLC2A4, SLC39A10, SLC46A2, SLITRK6, SMC1A, SNCA, SNX4, SORL1, SPHK2, SRC, SRD5A2, SRP9, SRR, SSTR1, ST14, ST8SIA6, STAT1, STAT5B, STOML2, SYK, TAX1BP3, TCAF1, TERF2IP, TFRC, TGFA, THADA, THOC2, TIAL1, TLR5, TNFSF11, TRAF2, TRIM36, TRIP4, TRPV1, TSC1, UBE2A, UBE2V2, ULK4, VAMP7, VANGL2, VEGFA, VRK3, VSTM5, WDR12, WNK3, WNT11, WNT5A, WWOX, XCL1, YEATS4, ZCCHC13, ZDHHC13, ZIC1, ZNF593, ZNF680, ZNF711

Column: mmc5.xlsx-h_all_v2022_1_Hs_symbols-Unnamed_669
Genes (268): AACS, ABCB1, ACAT2, ACVR1, AJUBA, ALG10, AMIGO1, ANXA6, APOC1, APOM, APP, AQP2, ARG2, ARHGEF28, ARID4B, ARL4D, ASCL1, ATP10A, ATP1A2, ATP4B, ATP5MC1, B2M, B4GALNT4, BAIAP3, BCL10, BCO2, BDKRB1, BMPR1B, BNC1, BST1, C14orf39, CACNB2, CAND1, CAPRIN1, CARD9, CASP8, CATSPER3, CAV2, CCL3L1, CD19, CD247, CD74, CD81, CDK13, CDON, CFB, CHCHD2, CHP2, CLSPN, COQ10B, CPSF3, CRH, CTR9, CWC25, CX3CL1, CXCR1, DAZAP2, DGKD, DHX29, DND1, DOP1B, DPM2, ECHDC1, EGFL7, ELP6, FADD, FADS1, FBH1, FCF1, FCRL4, FEZF2, FFAR3, FKBP11, GALR3, GAN, GDF6, GGTLC3, GMPPB, GPR52, GPR87, GPT, GTF3C5, GTPBP1, H3C6, H4C6, HAS2, HAS3, HCFC1, HES1, HLA-DOB, HMGB1, HNRNPA1, HOXD8, HS3ST4, HSF1, HSP90AA1, HSPA1A, HSPA5, HYAL1, IL10, IL12RB1, IL13, ILK, INSIG1, IPO5, IRGM, IRS1, ITGA3, ITGB2, ITPKA, JUND, KAT2B, KATNAL2, KCNC2, KCNC3, KCND2, KCNE1, KIF9, KIRREL1, KRT32, KRT76, KRTAP5-1, LAMA3, LGMN, LHCGR, LIG4, LIN7B, LMCD1, LTB, LY6G6D, MAGEA9, MAK, MAP1S, MARS1, MAZ, MED30, MEIG1, MESP1, MICB, MMP28, MRPL24, MRPL27, MTMR12, MTRR, MYADM, MYH7, NAA10, NFIX, NINJ1, NKX3-1, NLRP10, NMD3, NOL3, NRDC, OPRK1, OR2AT4, OR3A1, OR52D1, P2RX1, PAK3, PBX2, PCBP3, PDE4D, PDGFRA, PDPK1, PDXK, PENK, PGAM1, PHF23, PIK3C3, PIK3R2, PKNOX1, PLA2G4E, PLK1, POLD1, POLR2E, PPIA, PPP1R12A, PPP2R3A, PRDM14, PRIM1, PRL, PRR11, PRUNE1, PSMC1, PSMC3, PSMD7, PTEN, PTGER4, PTGES, PTPN2, PTPRC, PUDP, QKI, RAC2, RAG2, RALGAPA2, RETREG1, RHBDD2, RHOB, RIC1, RIPK1, RIPOR2, RPL18, RPS15, RPS7, RPS9, RRAD, RUNX3, RUVBL1, RXRA, RYR1, SARS1, SELE, SERPINB5, SERPINE2, SFRP2, SHANK3, SHFL, SINHCAF, SKI, SLC16A1, SLC2A5, SLC30A10, SLC41A2, SLC8B1, SMPD4, SNRPA1, SOX1, SOX4, SPOP, SRMS, SRP14, SSH1, SST, SSTR2, STAT3, SULF1, SYNGAP1, SYP, SYT3, TAOK1, TAS2R41, TCF7L2, TCIM, TGFB1, THOC3, TLR3, TMEM79, TMF1, TRAF3, TRIM27, TSC2, TWSG1, UBA1, UBE2B, UBE3A, UBXN6, UNCX, VEGFB, WNT10B, WNT3A, WNT5A, WNT9A, WRAP73, YWHAZ, ZIC2, ZNF207

Column: mmc5.xlsx-h_all_v2022_1_Hs_symbols-Unnamed_670
Genes (267): ACBD7, ACKR3, ACR, ACSS2, ACTR10, ALMS1, ANTXR1, ANXA9, AQP4, ARAF, AREG, ARID1A, ARPC2, ASB13, ASIC3, ATAD1, ATP1A3, ATP6V1B1, ATP6V1E1, ATP6V1H, BAD, BBS4, BIRC3, BMPR2, BOK, BRAF, CAB39, CABS1, CALM1, CAV3, CCK, CCL4, CD22, CD4, CD79A, CDK12, CDK5, CEACAM1, CHRD, CHRFAM7A, CLEC4D, CRTAC1, CUTC, CXCL12, DHX16, ENTPD5, EPPK1, ETFBKMT, FADS3, FBXW5, FZD5, GPR137B, GPR88, GPX1, GRPEL1, H2AC21, H2BC15, H2BC17, H3C11, HCRTR1, HDAC2, HIF1A, HLA-DPA1, HNRNPA2B1, HNRNPM, HOMER3, HOXD9, HS3ST3B1, HSF1, HSP90AB1, HSPA1B, HSPA8, HTT, IARS1, IL10RA, IL12RB2, IL13, IL13RA2, IL21, IL23A, IL36R, IMPACT, INCENP, INPP4B, INSM1, ISL1, ITGA4, JAK2, JAM3, JPT1, KARS1, KCNC4, KCND3, KIF5A, KRAS, KRT33A, KRTAP5-3, LAMA4, LCK, LEF1, LIMK1, LLPH, LMAN1, MAGEA10, MAP1A, MAPK1, MCUR1, MEF2A, METTL25B, MID1, MIOX, MKNK1, MLH1, MMEL1, MTRF1L, MYH8, MYOCD, MYOZ1, NAGA, NDRG4, NFKB1, NKX3-2, NKX6-1, NKX6-2, NME2, NOL12, NR1D1, NR4A1, NUDT19, OPRD1, OPRM1, OR10A2, OR3A2, OR52H1, ORC2, OTULIN, P2RX3, P3H1, PBX3, PCBD2, PCDH8, PCGF2, PDE2A, PER1, PGAM2, PHLDB2, PIK3CA, PIPOX, PKN3, PLA2G2A, PLCG1, PLEKHF1, PLSCR1, PNN, PNPLA4, POLH, POLR2F, POLR2K, POLR2M, POR, PPARA, PPP2R5A, PPP2R5B, PRDM9, PRKAA2, PRKCA, PRKRA, PSAP, PSIP1, PSMC4, PSPN, PTCH1, PTGIS, PTK2, PTPN6, QRICH2, RAB29, RAB43, RAD51B, RAF1, RALA, RALGAPB, RBPJ, REG3A, RFX3, RIPK1, RPL18A, RPS10, RPS15, RPS19, RPS23, RRAD, RYR1, RYR2, SAT1, SCIMP, SELP, SEMA4C, SEMG1, SERPINB6, SERPINF2, SFPQ, SFTPA1, SHB, SHROOM4, SLC17A1, SMAD1, SMOC2, SNAP25, SOD1, SOX2, SPDYE10, SPHK1, SPIRE1, SRP19, SSTR3, STAT1, STAT5B, STIMATE, STRA8, SULF2, SUMO1, SVBP, SYT1, SYT10, TAFA1, TAS2R40, TBX20, TBX21, TEKT3, TELO2, TFPI2, TGFB1, TGFB2, TGFBR2, TM9SF4, TMEM100, TMEM25, TNF, TNFRSF11A, TOX, TP63, TRAF5, TRIM5, TRPV1, TSG101, TSGA10, TTLL4, TUBB2B, TUFM, UBA7, UBE2D1, UIMC1, UMODL1, USP36, VAMP2, VEGFC, WDR48, WT1, XBP1, YTHDF2, ZDHHC3, ZIC3, ZNF304, ZNF517, ZNF804A, ZYX

Column: mmc5.xlsx-h_all_v2022_1_Hs_symbols-Unnamed_671
Genes (265): ABCC8, ACAD11, ACE2, ACTB, ACTN2, ACVR1, AKNA, AKTIP, ALDH7A1, ANGPT4, ANXA7, APAF1, APOBEC3B, APOD, AQP3, ARL1, ASAH2, BAG6, BLM, BORCS8-MEF2B, C5, CACNA2D4, CALB1, CASK, CASP9, CASS4, CBL, CCAR2, CCL1, CCL5, CD79B, CD84, CDC16, CDC6, CDC7, CDK5R1, CDKN2B, CEACAM1, CFAP74, CFI, CHMP1A, CHRDL1, CHSY3, CIAPIN1, CLEC4A, CLOCK, CMAS, CNFN, CNOT6, DHX33, DNAAF19, DNAJA1, DNAJC1, EFHD1, EIF3E, ENPP7, EVL, FAM110A, FBXO38, FBXW7, FCAMR, FCF1, FOXP3, FRMD7, GOLGA8N, GPR173, GPX4, H2BC12L, H3C1, H3C6, HCRTR2, HDAC7, HELLS, HGF, HLA-C, HLA-DQA1, HMX3, HNRNPA2B1, HNRNPAB, HOXD10, HS3ST3A1, HSPA4, HSPD1, IFNE, IFT140, IFT52, IGF1, IL10RB, IL13, IL21, ILK, ING1, ING2, ITGA2, ITGB1, ITGB3, JUN, KBTBD7, KCND1, KCNE1, KCNF1, KIF5B, KRTAP5-4, LAMA5, LCP2, LIMS1, LLGL1, LRRC8C, LRRC8E, LRRFIP1, LZTS3, MAGEA11, MANF, MAP1B, MAPK1, MAPK3, MAT1A, MIF, MME, MMRN2, MRM1, MRPL35, MRPL39, MSL1, MUSTN1, MYH9, MYOZ1, NAGLU, NCF2, NCR3LG1, NFASC, NFKBIZ, NFX1, NGF, NLGN4X, NOD2, NOS1, NPAS1, NRBP1, NSUN4, OPRK1, OR52N4, OSBP, OVGP1, P2RX4, PAXBP1, PDCL3, PEF1, PEX5, PFKFB1, PGD, PI4KA, PICK1, PIK3CB, PITPNM3, PLA2G2C, PLCE1, PLCZ1, PLN, PLXNB1, POLR2D, POLR2G, PPARA, PPARD, PPP3CA, PRKAB1, PRKACG, PSD, PSMC5, PSME1, PTEN, PTMS, PTN, PTPRJ, PUS7, PXDN, RAG2, RALA, RALGAPA2, RAP2B, RAPH1, RASAL1, RGS5, RHOA, RHOJ, RIOK2, RIPK1, RIPK2, RNF220, RPL19, RPS11, RPS20, RPS23, RSF1, RTEL1, RUNX3, RYR1, RYR2, RYR3, S100A14, SARAF, SEBOX, SELE, SEMA5A, SEMG1, SEMG2, SERPINE2, SERPINF1, SERPINF2, SH3RF1, SHH, SLC25A3, SLC34A1, SLC39A10, SLC6A9, SMAD2, SMAD4, SMPD1, SNCA, SNX17, SOCS2, SOS1, SOX11, SOX3, SPEM1, SRP54, SRPK1, SRRM4, SSTR4, STAU1, STRIP1, SYT10, SYT4, TACSTD2, TAS2R46, TGFBI, TGM1, THY1, TLX3, TNFAIP3, TRAF6, TRNT1, TSPO, TWSG1, UBAP1, UBE2A, UBE2D2, UCHL3, UGT2B28, USO1, VAMP3, VAMP7, VLDLR, WNT16, XDH, XIAP, XRN1, YBX1, YES1, YTHDF1, ZACN, ZBTB16, ZCCHC8, ZDHHC12, ZNF148

Column: mmc5.xlsx-h_all_v2022_1_Hs_symbols-Unnamed_672
Genes (262): ABHD11, ACRV1, ACTL6B, ACVR1B, AGMO, AIF1L, AJAP1, ALDH1A2, ALMS1, ANGPTL4, ANKH, ANOS1, ANXA8L1, AP2A1, APC, APLP1, APOB, APOE, ARHGEF25, ARMS2, ASB1, ATAD1, ATM, ATP13A4, ATP5MC2, ATP6V1A, ATP6V1B2, ATXN3, AURKA, BECN1, BMP8A, BST2, C3, C5AR1, CASP8, CASQ1, CASS4, CCKAR, CCL2, CCL7, CCNB3, CCNL2, CD27, CD47, CDC45, CDH23, CDKN2A, CENPK, CH25H, CHRD, CLEC7A, CNTN2, CRLS1, DAZ3, DNAI2, DZANK1, EIF3CL, EIF4A3, ELSPBP1, ENTPD4, EP400, FHDC1, FOXL2, FOXN1, GALR2, GAR1, GIT1, GPR85, H4C13, HAND1, HDAC3, HGF, HKDC1, HLA-DQA2, HLA-DRB1, HLA-E, HNRNPC, HOXD13, HS3ST2, HSP90AA1, HSPA2, HSPA5, IDNK, IGF1, IL11, IL13RA1, IL15, IMPACT, ING1, ING2, INHBA, INPP5K, IPO11, ITGAM, ITGB4, ITPKB, KCND2, KCNE1, KCNF1, KCNG1, KIF14, KIF5C, KRT33B, KRTAP5-10, L1CAM, LAMB1, LDLR, LIMD1, LMNA, LOXL4, MAG, MAGEA12, MAP2, MAP3K20, MARVELD3, MEF2C, MFF, MIEF1, MMP14, MNDA, MRPL50, MTSS1, MYH10, MYO18A, NAE1, NANOS2, NCF4, NCKAP1L, NCOA1, NEIL1, NGFR, NKX3-1, NMT2, NOTCH1, NPAS2, NSF, OPRM1, OR2A4, OR56B2, OR6C2, ORAI1, OTULINL, OXCT1, OXT, P2RX5, PAFAH1B1, PCBP2, PCDH19, PCSK5, PDE4D, PDGFB, PDX1, PEG3, PHEX, PIK3CD, PIK3R4, PKD1, PLXNA2, PMAIP1, POLR1D, POLR2H, POMGNT1, PPP3CB, PRKAB2, PRKAG3, PRR16, PSEN1, PSMB3, PSMC5, PSME2, PSPH, PTGIS, PTPN11, PTPRZ1, RAB2B, RAB7B, RALB, RAP1GAP, RARA, RAX, RHBDD1, RHOD, RHOH, RHOJ, RHOT2, RINT1, RPL10L, RPL21, RPS12, RPS19BP1, RPS27, RPS27A, RPTN, RTN4, RYR2, RYR3, SAFB, SEC62, SELP, SERPINB8, SF1, SFRP1, SH2D2A, SH3BP5, SHOX2, SLC18A1, SLC1A2, SLC25A16, SLC35E4, SLC38A2, SMAD3, SMYD3, SNCA, SNCG, SNX6, SOX9, SPDYC, SRP68, SRPK2, SSTR5, STBD1, STIMATE, STK16, STX7, SUMO2, SYCN, SYK, SYNJ2BP, TAS2R39, TBC1D10C, TBC1D5, TBX22, TDG, TFEB, TGFBR1, TGM2, TLR4, TNFRSF1A, TOMM20, TRIM25, TRPV4, TSEN2, TSPY2, TTF2, TUBAL3, TXLNG, UBE2B, UBE2E1, ULK4, UQCC3, USP28, USP31, USP4, UTP18, VAPB, VNN1, VTN, XCL2, ZAP70, ZFAND5, ZG16, ZNF774

Column: mmc5.xlsx-h_all_v2022_1_Hs_symbols-Unnamed_673
Genes (263): AGRN, AIRE, AKAP5, APOE, AREG, ARF5, ARHGAP8, ARHGEF38, ARHGEF7, ARSB, ATP6V0C, ATP6V0D1, ATR, ATXN7, AVEN, B9D2, BAX, BGLAP, BUD13, C2CD5, C3AR1, CASP10, CBFB, CCL11, CCL3, CCL8, CCN3, CCNB1, CCNF, CCR2, CD84, CDC25A, CDK13, CDK14, CDKL5, CEP89, CLEC6A, CLTRN, CORO7, CROT, DAZ2, DDI2, DIXDC1, DLG5, DNAJC3, DNAL1, DRC2, EGFL7, ENPP1, EPM2AIP1, ERI1, FADS1, FEZF2, FOXP3, FSD1, FYCO1, GFI1B, GNPAT, GUCY2D, H3C11, HCFC1, HFE, HIC1, HIP1R, HLA-DQB1, HLA-G, HLF, HNRNPD, HNRNPK, HP, HS3ST1, HSPA8, HSPB1, HSPG2, HTR2B, HYAL2, ID1, IFI16, IGF1R, IHH, IL12B, IL15, IL17A, IL23A, INCA1, ING2, INS, IREB2, IRF2BPL, IRF8, ISG15, IST1, ITGAV, ITPKA, JAK2, KAT2B, KCND3, KCNG1, KCNH1, KRT18, KRT34, LAMB2, LAMTOR3, LBR, LCE3D, LEP, LIPT2, LMAN1, LMNB1, LOC102723407, LRP8, LRTM1, MAGEB1, MAP1S, MAP3K10, MAP4, MAPKAP1, MAT2A, MATR3, MEF2D, MEIG1, MIA3, MNS1, MPL, MRPS21, MT1X, MYH11, MYMK, NCAPG, NCK1, NEDD4, NEK4, NGRN, NIBAN2, NINJ1, NKX6-1, NOG, NOL3, NR6A1, NRL, NUDT12, NUP58, OR52N5, OR6C4, P2RX3, P2RX7, P2RY12, PARP6, PCID2, PDGFC, PDPK1, PGK1, PHF20, PIGV, PIK3C2A, PIK3CG, PIK3R4, PIK3R6, PKD2, PLA2G2E, PLA2G3, PLXNB1, PML, POLR2I, PRKACG, PRKAG2, PRNP, PRODH, PSEN2, PSMD10, PTAFR, PTGS2, QKI, RAB3A, RAP1A, RARA, RARG, RC3H2, RERG, RHBDF1, RHCG, RNASE10, RNF150, ROBO1, RPL22, RPL36AL, RPS13, RPS28, RSF1, RTN4R, RYR3, S100A1, SCN1A, SELPLG, SEMA5B, SERPINB9, SHARPIN, SHB, SIAH1, SIX4, SLA2, SLC11A1, SLC18A2, SLC22A13, SLC25A29, SLC27A6, SLC28A3, SLC37A3, SLC46A2, SLC67A1, SMAD4, SMURF1, SOD1, SOX10, SOX4, SPAG1, SPATA31C2, SPHK1, SPINK1, SRP72, ST8SIA6, STARD13, STRA6, STRADB, SUPT20H, SYK, SYNJ1, TAFAZZIN, TAOK1, TAS2R5, TASL, TFB1M, TGFBR2, TGM3, THSD4, TMX3, TNFAIP3, TNFRSF12A, TNFRSF1B, TOPAZ1, TP53, TRAF3IP3, TRIM72, TRPV4, TUT7, TYMS, UBE2D3, UBE2L3, UCHL1, USP28, USP29, USP44, UTP18, VCP, VPS9D1, WNT1, XKR7, ZBTB16, ZBTB7B, ZFP36L1, ZKSCAN2, ZNF174, ZNF407

Column: mmc5.xlsx-h_all_v2022_1_Hs_symbols-Unnamed_674
Genes (260): ABCB1, ACAD9, ADAM17, ADGRE2, AIM2, ANAPC7, ANGPT4, APOBEC1, APOC2, ARF6, ARL1, ARPC4, ARPIN, ARRB2, ATOH8, ATP1B2, ATP5F1B, ATP6V1C1, ATP7A, ATXN2, BAZ1B, BCL10, BCL2, BDNF, BIRC5, BMP2, BMP4, BNC1, BRS3, BRSK1, BTG2, C2, C2CD2L, C3orf62, CAB39, CALM3, CAMK2N1, CASP2, CCL11, CCL24, CCL4, CCND1, CCNG1, CD28, CDC14A, CDC25B, CDX2, CHCHD10, CHMP4C, CHRNA9, COASY, CORO7, COX16, CRB3, CREB3L1, CRLF2, CUL7, DDX52, DHX29, DNAJB11, DSCAML1, ELP3, EPM2A, ERRFI1, FAR1, FBXL20, GALNT6, GDF6, GJB7, H2BC9, H3C7, HADHA, HDAC1, HECW2, HHEX, HIF1A, HLA-DQB2, HLX, HNRNPF, HNRNPK, HNRNPL, HOMER1, HPN, HRAS, HSP90AA1, HSPA14, IAPP, IER3, IGF1R, IKBKE, IL18, IL1A, IL31, INHBA, INPP5D, INSL3, IRF1, ITGB1, JAG2, JAK3, KCNE1, KCNQ4, KEAP1, KRT19, KRT35, KYAT3, LAMB3, LAS1L, LCAT, LEF1, LEPR, LITAF, LRRC19, LRRC8A, LRRC8B, MAGEB2, MAGI2, MAP1A, MAP2K1, MAP3K11, MAP6, MAPKAPK5, MATK, MBIP, MEIS1, MIEF1, MNMIP1, MRPS17, MTF1, MYL4, NCOA4, NCOR1, NDST1, NDUFA1, NECAB2, NEDD8, NLGN2, NODAL, NPHP1, NR4A2, NUP85, OAS2, OPN4, OR52N2, OR8S1, OXTR, P2RX4, PAK1, PBXIP1, PDE4D, PELI2, PER1, PER2, PEX14, PGK2, PHF5A, PHOX2B, PIK3C3, PIK3R1, PKP1, PLEKHF1, PPARG, PPAT, PPHLN1, PRDM9, PRKACA, PRKCE, PSMC6, PTGS2, PTPRC, PURB, RAB3B, RAB43, RAP1B, RARB, RASSF5, RECK, RGS8, RHEX, RHOF, RNF112, RNF123, RNF213, ROBO2, RPL23A, RPS14, S100A10, SANBR, SAP30L, SCN1A, SCN1B, SCNN1A, SERPINB10, SETMAR, SFRP1, SGK1, SIX1, SLC18A3, SLC26A5, SLC27A1, SLC39A8, SLPI, SOCS1, SORL1, SOX11, SPAG4, SPDYE4, SPOCD1, SPP1, SPRED3, SRPRA, ST3GAL5, STAT1, STING1, STK3, STK31, SURF1, SYT8, TAAR9, TAC1, TATDN1, TBC1D10C, TCP11L1, TEKT3, TERF2IP, TFAP2E, TGFB2, TGFBR3, TGM4, TIGAR, TIMELESS, TMCO1, TMEM175, TMEM9B, TNFRSF1B, TNFRSF9, TNK1, TOMM20L, TPR, TRIM17, TRPM2, UBA52, UBA6, UBE2E2, UBE2N, UCHL1, URI1, USP17L2, USP42, UTP11, UVSSA, VAC14, VEGFA, VHL, WNT5A, ZBTB17, ZMIZ1, ZNF691, ZNF850, ZP3

Column: mmc5.xlsx-h_all_v2022_1_Hs_symbols-Unnamed_675
Genes (261): ABCB8, ACRBP, AIMP1, AKAP6, AMIGO1, ANXA11, AP3D1, APOC3, APP, AQP12A, ARHGEF25, ARK2C, ARLN, ARPC1A, ARRB1, ATP6V0A4, ATP6V1E1, ATR, AVPR1A, AZI2, B2M, BCL2, BEND3, BICD1, BRSK2, C3, CACNA1I, CAMK1D, CAV1, CCL13, CCL5, CD3D, CD80, CDC25C, CDK10, CDK5R2, CEP44, CKMT1A, CLEC4G, CNOT9, COA6, CPAP, CSRP3, CTAGE9, CX3CL1, CXCR4, CYRIB, DDR1, DGKZ, DNAJB13, DYNLRB2, EFCAB11, EIF3L, ELMO3, ENPP7, EZR, F8A2, FMNL3, FOXK2, FOXL2, GDA, GEMIN2, GFM1, GHRL, GINS1, GPRC5D, GTPBP2, H1-2, H3C1, HACD4, HACE1, HARS1, HAUS7, HDGF, HES5, HIF1AN, HLA-DQB2, HLA-DRA, HMGCLL1, HMGCS2, HNRNPH1, HNRNPU, HPR, HSP90AA1, HSP90AB1, HSP90B1, HTN1, HVCN1, ICAM1, ID2, IFIH1, IFT22, IGF2, IGFBP3, IL18, IL1B, ILK, INHBB, INPPL1, INSR, IRAK4, IRF2, IRS2, ITGB2, ITSN2, JAK2, JUN, KCNH2, KCNIP3, KCNN4, KIF16B, KLHL1, KPNA1, KRT31, KRT81, LAMC1, LBP, LCT, LEUTX, LGALS9, LOXL3, LRRC24, MACROD1, MAGEB3, MAGEL2, MAP1B, MAP2K2, MAP3K7, MAP7D3, MAPT, MEIS2, MLXIPL, MMP3, MRPL23, MRPL50, MYO1A, NDUFA2, NONO, NOS1, NOTCH1, NPHS1, NRP1, NUF2, NUMBL, OR52E6, OR6S1, OSBPL2, P2RX1, P2RX7, PCBP4, PDE2A, PDGFA, PDXP, PDZK1, PELI1, PF4, PGM1, PHOX2B, PIK3C3, PIK3CA, PIK3R2, PIM3, PINK1, PLA2G6, PLAU, PLEKHM1, PLEKHO1, PNLIP, POLR2J, PPP1R3B, PPP2R5B, PRAMEF4, PRKAG1, PRMT2, PROS1, PROX1, PRRX1, PSMB10, PSMD6, PTGIR, PTH1R, PTPRJ, QTRT1, RAB20, RAB6A, RAF1, RAP1GAP, RARG, RCN3, RDX, RET, RGPD1, RIPK1, RNF113A, RPS15, RPS4Y2, S100A11, SAA1, SBDS, SCAMP1, SCARB1, SCART1, SCGB1A1, SCN1B, SCN2A, SCNN1B, SEMA5A, SERPINA1, SERPINI1, SGK1, SHB, SHISA5, SIX6, SKIL, SLAMF1, SLC19A1, SLC35D3, SLC6A3, SMAD5, SMPD1, SMYD3, SOCS5, SOS1, SOX15, SPAM1, SRC, SSB, STAT2, STK4, STOML2, STRA6, STRN, SYNJ2, TACR1, TBCCD1, TGM5, THBS1, TMEM177, TOMM70, TOP2B, TREM2, TRPV5, TSC2, TTBK1, TTPAL, TUBA4B, TXNDC2, UBE2J1, UBE2N, UBE2O, UBE2V1, UCN, USP17L2, USP37, VCP, VNN1, VWC2, WFS1, WNT11, ZMAT4, ZNRF3

Column: mmc5.xlsx-h_all_v2022_1_Hs_symbols-Unnamed_676
Genes (257): AAAS, ABCG4, ADAM9, AGK, AMBRA1, ANO7, APEH, APPL2, AQP4, ARHGAP44, ARHGDIG, ARID4B, ASCC2, ATG5, ATP2C2, ATXN1L, AURKA, AVPR1B, BAX, BBOX1, BCAR1, BMI1, BMP2, BOLA3, BTG2, CACNA1H, CALB1, CALM2, CAV1, CAV2, CCL14, CCL7, CCND2, CCNI2, CD3E, CD86, CELA2A, CENPS, CEP85, CER1, CHMP1B, CNOT2, COLGALT1, CORT, CRACR2A, CRLF2, CTPS2, CUL4A, CYB5B, CYP26B1, DGKE, DNAH3, DPM3, DRAXIN, DYNLRB1, EFCAB12, EXOC1L, F8A3, FAM110A, FOXL2, FRAS1, GNL3L, GRIPAP1, GTPBP10, GUCA1C, H3C10, HACD4, HCAR2, HCK, HERC5, HERPUD2, HIP1R, HK2, HLA-DQA1, HLA-DRB1, HLA-G, HNRNPH2, HSP90AB1, HSPD1, HTN3, ID4, IFNG, IGF2R, IGFBP5, IL1RAP, ILK, INCENP, INS, INSIG1, IRF3, IRF8, ITGB1BP1, ITGB3, JCHAIN, JUN, KCNB1, KCNH1, KCNIP2, KCNJ1, KCNK3, KIAA0319, KIR2DL1, KLF7, KPNB1, KRT32, KRT82, LAMC2, LAMTOR4, LAPTM5, LCN2, LDLR, LIF, LIPI, LMX1A, LRSAM1, LZTR1, MAGEB4, MAGEF1, MAP2, MARK1, MCM2, MIB1, MICALL2, MMP8, MORC4, MRPL37, MRPL49, MRTO4, MVP, MYO1C, N4BP1, NANOS2, NBAS, NDUFA3, NOMO3, NPM1, NPY, NR3C1, NR4A1, NRBF2, OAZ1, OR52E8, ORC2, P2RX3, P2RY1, PARD6B, PAX2, PDX1, PFKM, PGM3, PI3, PIGG, PIK3CG, PIN1, PITPNM1, PKN2, PKNOX1, PLA2G10, PLAUR, PODXL, POLR2K, PPP3CA, PRKCA, PRKX, PRMT1, PRSS2, PSMC3, PSMC5, PSMD1, PSMD12, PTH, PTN, PTPN3, PTTG1IP, PTX3, RAB19, RAB27A, RAG1, RASA1, RB1, RBM38, REG1A, RELA, RIPK2, RNF186, RPL24, RPS15A, RPS6KB1, RWDD1, S100A12, SCN2A, SCN2B, SCNN1D, SDC1, SDC4, SEC24D, SECISBP2, SERPINB13, SIRT6, SLC12A8, SLC13A3, SLC1A1, SLC20A1, SLC39A10, SLC6A4, SLC71A1, SMAD6, SMPD3, SNAP25, SOX8, SP2, SPHK1, SPI1, SPINK7, SRC, SRI, SSR3, STAT3, STIMATE, STRIP2, STX3, SYNGAP1, SYT17, TBXA2R, TDRD12, TENM2, TET2, TGM6, THBS2, TLR9, TLX1, TP53, TRABD2B, TRAF6, TREML1, TSC2, TSHR, TSPO, TTR, TUBGCP5, TUT7, UBE2V1, UBE2V2, USP53, VEGFA, VRK2, WASL, WNK1, WNT16, WNT3A, XRCC5, ZC3H10, ZDBF2, ZMYM2, ZNF219, ZNF404, ZNF580

Column: mmc5.xlsx-h_all_v2022_1_Hs_symbols-Unnamed_677
Genes (261): AKR1C3, ALKAL1, ANKH, ANOS1, AP2A1, APEX1, APOA1, ARF4, ARFGAP3, ARID4A, ARNT2, ARRB1, ATP2A2, ATP2C2, ATP6V0B, ATP6V1B1, ATRX, BMP3, BMP4, BRCA2, C4B, CACNA1G, CACNB2, CACNB4, CADPS, CALM3, CAMK2G, CASK, CATSPER4, CCDC25, CCL15, CCL8, CCN4, CCND3, CD302, CD3G, CD81, CDK5RAP1, CDKL5, CEMIP, CHD7, CLEC1B, CNOT11, COXFA4, CXCR4, CYP26B1, DBR1, DCUN1D1, DDIT4, DEFA1B, DHX37, DNER, DRAXIN, DSCAML1, ELP6, ERRFI1, FABP9, FASTKD1, FFAR4, FGF18, FGF23, FOXA1, GNG10, H3C15, HDAC4, HDAC8, HDHD2, HELLS, HEMK2, HGS, HLA-DQA2, HLA-DRB3, HLA-G, HNRNPH3, HRG, HSDL2, IDO1, IFT88, IGFBP1, IGFBP6, IL1RN, ING2, INHA, INPP5K, INPPL1, IRAG2, IRAK1, IRF7, ITLN1, JAK2, JPT1, KCNF1, KCNH2, KCNIP1, KCNJ2, KIF27, KIR2DL4, KIRREL3, KLC2, KLHL42, KMT5C, KPNA2, KRT33A, KRT83, L1TD1, LEF1, LEP, LGR4, LIMK2, LOX, LRIG2, MAD1L1, MAP4, MAPKAP1, MARK3, MAX, MCM3, MDGA2, MED20, MEOX1, MKRN3, MMP9, MNMIP1, MRPL51, MRPL58, MSMP, MYH14, MYO1D, NAA10, NCF1, NCR1, NELL1, NOD2, NOTCH1, NR4A1, NRAP, NT5C3A, NUP214, OAZ2, OGT, OR52E4, OR8U8, ORC5, P2RY1, P2RY2, PAK5, PDE3B, PDGFB, PDX1, PGLYRP1, PGR, PIEZO1, PIK3R1, PIWIL1, PKD1, PKD1L3, PKD2L1, PLA2G2A, PLA2G7, PLPPR1, POLR2L, PPBP, PPP3CB, PRDM1, PRKAR2B, PRKCB, PRSS3, PSEN1, PSMB3, PSMC6, PSMD2, PTGS2, PTK2, RAB27B, RAB41, RAG2, RB1, RBM39, REG1B, RET, RGS20, RIN2, RIOK3, RPL26, RPS16, RPSA, RPUSD4, RRAGD, RTN2, S100A13, SCN2B, SCN3A, SCNN1G, SCP2, SDC4, SERPINA4, SERPINF1, SERPINI2, SFRP1, SFRP2, SGK1, SGPL1, SHANK3, SHB, SKP2, SLC20A2, SLC22A4, SLC30A5, SLC45A1, SLC9A1, SLC9A7, SLIT2, SMAD4, SMAD7, SMIM20, SNCA, SP3, SPAG9, SPINK1, SPPL2B, SREBF2, STAT4, STING1, STK3, STX4, SUGT1, SUV39H2, SVBP, TBC1D24, TEKT1, TGM7, THBS4, TIE1, TIMELESS, TLX2, TMSB4Y, TNFSF15, TOMM5, TP53BP1, TP63, TRAT1, TRIB3, TRIML1, TRMT112, TSG101, TUBB4B, UBE2V2, UBE3A, UGT1A10, USP37, USP48, VARS1, VIL1, VSX1, WNT3A, WNT5A, YES1, YTHDF2, ZDHHC21, ZNF202, ZNF284

Column: mmc5.xlsx-h_all_v2022_1_Hs_symbols-Unnamed_678
Genes (263): ACADM, ACE2, ACER2, ACTB, ACTN2, ADCY10, ADIPOQ, AGBL4, AHRR, ALKBH7, AMOTL2, ANAPC1, APAF1, APOA1, AR, ARF1, ARRB2, ASAH2, ASPA, ATP2B1, ATP5MC3, ATP6V1B2, AVPR2, BIRC6, BLOC1S4, BMP4, BMPR1A, BRAF, BTK, C4BPA, CAMK1D, CARMIL1, CCAR2, CCDC6, CCL16, CCL19, CCL2, CCL5, CCN1, CCNF, CCNT2, CD9, CDA, CDK13, CEND1, CHD8, CHRNA6, CLEC2B, CLIP4, CNOT8, COX4I2, CXCL1, CYCS, DCAF5, DDX47, DENND1B, DNAH17, DUSP26, DYNC1H1, DYRK4, EIF5A2, ETAA1, FAM170A, FANCM, FBXW7, FER1L5, FOXA1, FRS2, FZD5, GAR1, GDF15, GDF6, GLYATL3, GPRC5B, GTF2A1, H2AX, H3C2, H4C9, HDAC3, HES1, HFE, HMGB1, HNRNPK, HOXA1, HTR1A, HTR2A, HTR3B, HUNK, ID1, IFIH1, IGFBP2, IL2, IL21, ING1, INHA, INHBA, INO80, INSIG1, IRF3, ITGA6, ITM2A, JAK3, JAM3, KCNA1, KCNG1, KCNIP3, KCNJ2, KCNJ3, KCNK2, KCNK4, KDR, KIF20B, KIT, KLK7, KPNA3, KRT33B, LCK, LEPR, LIN28A, LMNA, LOXL2, LRRTM1, MAGI2, MAP6, MARCHF2, MATR3, MAVS, MAX, MAZ, MBOAT7, MCM4, MEOX2, MFN2, MMP12, MR1, MRPL30, MTDH, MTMR10, MTMR3, MYLK2, MYO1E, NDEL1, NDFIP1, NDUFA5, NEU1, NFKBID, NOTCH2, NPTX1, NRG1, NTNG2, ODC1, OR52E5, OR8U9, OTX1, P2RY11, P2RY4, PARD6A, PBK, PDGFA, PF4, PIAS4, PIGG, PIK3CB, PIK3R1, PIK3R2, PKD2, PLA2G4A, PLD1, PLOD3, PLPP6, PMEPA1, POU4F2, PRKACA, PRKCD, PROP1, PRPF38A, PRR5, PSMD10, PSMD3, PTBP1, PTCH2, PTK2, PYCARD, RAD51D, RAET1G, RBBP4, RBMY1B, RELA, RGL2, RGPD8, RHBDD1, RHOC, RPL27, RPS17, RSL24D1, RUVBL1, S100A14, S100G, SAP30, SCG5, SCN3A, SCN4A, SCX, SDCBP, SEC16A, SERPINA9, SERPINB5, SLC11A1, SLC1A1, SLC25A1, SLC25A32, SLC2A7, SLC6A6, SMAD3, SMAD9, SNX30, SOD1, SORT1, SOX18, SP100, SPATA31A1, SPINK2, SPP1, SRSF3, STAC2, STAT3, STAT5A, STIL, STING1, STK10, STK4, SUMO1, SYN1, TCF7L2, TENT5A, THEM5, THY1, TIMP1, TLE6, TNFSF18, TNN, TPD52, TRAPPC10, TRRAP, TUBA4B, TYR, UGT1A8, UNC119, USP13, USP26, USP35, VCP, VIM, VTN, WDR74, WNK1, WNT7A, ZNF16, ZNF217, ZNF639, ZNF677, ZRANB3, ZYG11B

Column: mmc5.xlsx-h_all_v2022_1_Hs_symbols-Unnamed_679
Genes (261): ACAT2, ACKR3, ACVR1, ADCK1, AKR1C3, APOA2, APOE, AR, AREG, ARHGAP28, ARHGAP5, ASB2, ASIC5, ATP2B2, ATP5F1C, ATP6V0C, BAG6, BCL2L1, BCL6, BGN, BICD1, BIRC2, BLMH, BMP4, BMP6, BMP8A, BMPR1B, BORCS8, BRAP, BTK, BTN1A1, C14orf39, C1RL, C4BPB, CACNB4, CALM3, CAMK2B, CATIP, CCDC136, CCL17, CCL20, CCL3, CD244, CDH1, CDKAL1, CENPH, COG8, CSRP3, CXCL10, CXCR5, DCAF15, DDI2, DNLZ, EGLN1, EHD4, EIF4E2, ELMO3, ELOVL2, ERMN, ESPN, FASLG, FGF17, FKBPL, FOXA2, FOXL2, GDF3, GFPT2, GINS3, GJB7, GLYR1, GOLGA7B, GPRC5D, GRHPR, GSK3A, GYG1, H2AC14, H2AJ, H3C3, HAGHL, HAMP, HASPIN, HAVCR2, HBA2, HLA-A, HLA-B, HMGB2, HNRNPL, HOXA2, HTR2B, HTR2C, ID3, IGFBP5, IL27RA, IMPACT, ING2, INHBA, INSL3, INSR, IRF4, ISL1, ITSN1, JUP, KCNJ3, KCNJ4, KCNK17, KDM3A, KDR, KIF21A, KIT, KLHL8, KLK6, KLRB1, KMT2E, KPNA4, KRT84, LARS1, LCP2, LDB1, LGALS1, LHB, LHX4, LRFN3, LSM10, LSS, MALRD1, MAP1B, MAP3K12, MAP4K2, MAPT, MBD1, MBL2, MBP, MCFD2, MCM5, MED12, MITF, MNDA, MRPL27, MSH2, MTMR2, MTUS1, MYO5A, NDUFA6, NEU2, NIN, NLGN4X, NOG, NOL3, NOTCH3, NPTX2, NR4A1, NSUN5, OPHN1, OR56A3, OR9G9, ORAI1, OSMR, OTX2, P2RY6, PCGF2, PCM1, PDGFA, PECR, PELI1, PFN2, PIK3R2, PIK3R4, PIN1, PIP4K2A, PIP4K2C, PITHD1, PKHD1, PLA2G1B, PLAT, PLEKHF2, PLET1, PLPP1, POLD4, PPP3CA, PRKAA1, PRKACB, PROX1, PSEN1, PSTPIP1, PTEN, PTK2, PVALEF, RAB15, RALA, RARA, RBBP7, RCC1L, RD3, RDX, RHOF, RIMBP3, RNFT2, RPL30, RPS18, RSRC1, S100A16, SCG2, SCN3B, SCN4A, SCN4B, SEPTIN7, SERPINB6, SIRT7, SKAP1, SLC15A2, SLC1A3, SLC22A5, SLC5A5, SLCO2A1, SLITRK2, SMAD4, SMAD6, SOCS2, SOX17, SPAM1, SPATA2, SRC, SRI, SSNA1, SSTR4, STAT5B, STK11, STK3, SYT4, TAF5, TAF7L, TAOK2, TBC1D13, TIE1, TIMP2, TMEM67, TNFRSF12A, TP53, TPCN1, TRAF4, TRAF6, TREM2, TREML1, TRIM24, TWNK, UGT1A7, UNG, USP17L2, VIPAS39, VWC2L, WARS1, WNT4, WNT7B, XRCC4, ZC3H12D, ZNF219, ZNF354C, ZNF385D, ZNHIT6, ZSCAN5B, ZSWIM6
